Paper: PMC6764484
Gene lists read by software from the paper's tables and supplementary files (Rummagene). Names were converted to human gene symbols, whatever the organism studied; row order is not kept.

Column: fgene-10-00878.nxml--Gene
Caption: change < 6.0, P < 0.05. The details regarding these circRNAs are presented in **Table 1**  A total of 16 significantly differentially expressed circRNAs identified via circRNA sequencingGNB4PVT1ENO3FAF1UBE2IDCAF6RAB23PTBP3FUT8SEPSECSSUCOTXNDC11UBR5ALG9CELSR1PDIA4
Genes (15): ENO3, SUCO, ALG9, PTBP3, CELSR1, SEPSECS, TXNDC11, FUT8, DCAF6, UBE2I, RAB23, FAF1, GNB4, UBR5, PDIA4
